Paper: PMC11818747
Source: Rummagene, which extracts columns of genes from supplementary tables. Genes are given as human symbols even where the study used another organism, and not in the table's order.

Column: ijms-26-01203.nxml-Table_1-VVTT_6_h_vs_A293_6_h
Genes (20): H2AC8, CCN2, EGR1, ZFP36, FOSB, EGR3, IER2, EGR2, ARC, H3C12, PTGS2, JUNB, IER3, H3C13, DUSP1, BHLHE40, FOS, DUSP6, SOCS3, H4C6

Column: ijms-26-01203.nxml-Table_1-VVTT_12_h_vs_A293_12_h
Genes (20): ARC, EGR1, EGR3, DUSP1, ZFP36, GADD45B, H3C12, FOSL1, FOSB, NR4A1, IER2, JUNB, H4C6, H2AC8, FOS, H3C13, H2AC20, EGR2, CCN1, DUSP2

Column: ijms-26-01203.nxml-Table_1-VVTT_24_h_vs_A293_24_h
Genes (20): IER2, CCN1, DUSP2, NR4A1, IL6, EGR1, PTGS2, EGR2, DUSP1, FOSL1, JUNB, GADD45B, EGR3, FOSL2, ATF3, FOSB, ZFP36, DUSP5, CSRNP1, FOS
